Gene lists read by software from the paper's tables and supplementary files (Rummagene). Names were converted to human gene symbols, whatever the organism studied; row order is not kept.

Genes (12): GBP1 IFIT1 IFIT2 IFITM1 IFITM2 IFITM3 ISG15 MT2A MX1 OAS1 RPL5 STAT1
Column: 12977_2022_Article_599.nxml--Gene
Caption: levels and poorly induced by IFN in these latency models, as summarized in Table **1**  Candidate IFN-responsive latency restriction factorsGBP1IFIT1IFIT2IFITM1IFITM2IFITM3ISG15MT2AMX1OAS1RPL5RSAD2 (viperin)STAT1

Genes (77): C12orf75 CALHM6 CCL3 CCL4 CCL5 CCR7 CD2 CD59 CD70 CKLF CST7 CTSC CXCR6 EEF1A1 EEF1B2 EEF2 FAM13A GADD45G GNLY GZMA GZMB GZMH GZMK H1-10 H4C3 HAVCR2 HLA-DRB1 HNRNPA1 HOPX IFITM2 IL2RA ISG20 JUN LAG3 NPTX1 PABPC1 PPP1R14B PSME2 RACK1 RNF213 RPL10 RPL10A RPL12 RPL13 RPL13A RPL18A RPL22L1 RPL28 RPL29 RPL3 RPL36A RPL5 RPL6 RPL7A RPLP0 RPLP1 RPS12 RPS18 RPS2 RPS21 RPS23 RPS3A RPS4X RPS5 RPS6 RPS7 RPS8 RPS9 RPSA SLAMF1 SLC25A5 SLC25A6 SRGN STAT1 STMN1 TIMP1 TUBA1B
Column: 12977_2022_599_MOESM3_ESM.xlsx-Table_S2A_HIV_regulated_genes-Table_S2A_Average_expression_of_HIV_regulated_genes_in_vRNAhi_vRNAlo_vRNA-_and_mock_cell_subsets_see_Fig_6D
Caption: p < 0.05. 80 significant genes were identified across both donors (see Additional file **3**)  Additional file 3: Table S2A. HIV regulated genes identified in differential expression analysis of vRNAhi & vRNAlo cell subsets relative to mock (corresponds to Fig. 6D). S2B. Significant DE genes in vRNAhi cells relative to mock (corresponds to Fig. 6D). S2C. Significant DE genes in vRNAlo cells relative to mock (corresponds to Fig. 6D). S2D. Average expression of ISGs in HIV-infected cell subsets (vRNAhi, vRNAlo, vRNA-) and mock-infected cells, with or without IFN (corresponds to FIG S5C). S2E. Log2 fold change gene expression values of downregulated genes in vRNAhi, vRNAlo, or vRNA- cells (corresponds to Figs. 7b-d)

Genes (73): C12orf75 CALHM6 CCL3 CCL4 CCL5 CD2 CD59 CD70 CKLF CST7 CTSC CXCR6 EEF1A1 EEF1B2 EEF2 FAM13A GADD45G GNLY GZMA GZMB GZMH H4C3 HAVCR2 HLA-DRB1 HNRNPA1 HOPX IFITM2 IL2RA JUN LAG3 NPTX1 PABPC1 PPP1R14B PSME2 RACK1 RNF213 RPL10 RPL10A RPL12 RPL13 RPL13A RPL18A RPL22L1 RPL28 RPL29 RPL3 RPL36A RPL5 RPL6 RPL7A RPLP0 RPLP1 RPS12 RPS18 RPS2 RPS21 RPS23 RPS3A RPS4X RPS5 RPS6 RPS7 RPS8 RPS9 RPSA SLAMF1 SLC25A5 SLC25A6 SRGN STAT1 STMN1 TIMP1 TUBA1B
Column: 12977_2022_599_MOESM3_ESM.xlsx-Table_S2B_vRNAhi_sig_genes-Table_S2B_Significant_DE_genes_in_vRNAhi_vs_mock_cells_no_IFN_see_Fig_6D

Genes (28): CCL4 CCL5 CCR7 CD2 CTSC CXCR6 EEF1B2 FAM13A GNLY GZMA GZMB GZMK H1-10 H4C3 HLA-DRB1 HOPX ISG20 PPP1R14B RPL12 RPL36A RPLP0 RPS18 RPS2 RPS21 SRGN STAT1 STMN1 TUBA1B
Column: 12977_2022_599_MOESM3_ESM.xlsx-Table_S2C_vRNAlo_sig_genes-Table_S2C_Significant_DE_genes_in_vRNAlo_vs_mock_cells_no_IFN_see_Fig_6D

Genes (115): ADAR ALOX5AP APOL6 BST2 CARD16 CASP1 CD164 CHMP5 CHST12 CLEC2D CMPK2 CNP COX5A CTSS DDX60 DDX60L DRAP1 DTX3L DYNLT1 EIF2AK2 EPSTI1 GBP1 GIMAP4 GIMAP7 GNG5 GPX4 GZMB H3-3B HELZ2 HERC5 HERC6 HLA-C HLA-E HM13 HSH2D IFI16 IFI27 IFI35 IFI44 IFI44L IFI6 IFIH1 IFIT1 IFIT2 IFIT3 IFIT5 IFITM1 IFITM2 IFITM3 IRF7 ISG15 ISG20 LAG3 LAMP3 LAP3 LGALS3 LGALS3BP LGALS9 LY6E MT2A MX1 MX2 N4BP1 NAPA NMI NT5C3A NUB1 OAS1 OAS2 OAS3 OASL ODF2L PARP12 PARP14 PARP9 PHF11 PLAAT4 PLSCR1 PNPT1 PPM1K PSMB9 RBCK1 RIGI RNF213 RPL5 RSAD2 RTP4 S100A4 SAMD9 SAMD9L SAT1 SELL SHFL SLFN5 SMCHD1 SNX6 SP100 SP110 SP140 SPATS2L STAT1 STAT2 SUB1 TNFSF10 TRANK1 TREX1 TRIM22 TYMP UBE2L6 USP18 VAMP5 WARS1 XAF1 XRN1 ZBP1
Column: 12977_2022_599_MOESM3_ESM.xlsx-Table_S2D_ISG_avg_exp-Table_S2D_Average_ISG_expression_in_vRNAhi_vRNAlo_vRNA-_and_mock_cell_subsets_See_Fig_S5C; 12977_2022_599_MOESM3_ESM.xlsx-Table_S2E-Table_S2E_Log2_fold_change_gene_expression_values_of_downregulated_genes_in_vRNAhi_vRNAlo_or_vRNA-_cells_Figs_7b-d

Genes (376): AARD ABCA1 ABCA5 ABCG1 ABLIM2 ABTB2 ACAT2 ACKR3 ACOT11 ACSBG1 ACSS2 ADAR ADSS1 AFAP1L2 AGBL2 AK7 ALDOC ALPK1 AMOTL2 AMT ANKRD18A ANKRD30BL ANKRD9 APOL1 APOL2 APOL6 APOLD1 ARHGAP42 ARHGEF25 ATG16L2 ATP10A ATP10D B4GALNT4 BBC3 BHLHE23 BST2 C11orf71 C12orf76 C14orf39 C1RL C3AR1 CAPN2 CAPS CCNG2 CCR8 CD244 CD274 CD38 CD48 CD58 CD68 CD93 CDH23 CDHR1 CDKN1C CEACAM1 CEACAM21 CEBPB CECR2 CELF6 CHAC1 CHI3L2 CHMP5 CHST12 CMPK2 CMTM8 CMTR1 CNKSR2 CNP COBL CRABP2 CREBRF CRELD1 CRIP2 CSMD1 CTRL CXCR3 DAPP1 DDX60 DDX60L DERL3 DHRS12 DHX58 DNAI4 DPEP2 DPY19L2 DRC7 DTX3L ECE1 EHD4 EID3 EIF2AK2 ENPEP EPHX2 EPSTI1 ERBB2 ERFE ETV5 EXPH5 F2RL2 FAR2 FBLN1 FBXO32 FBXO39 FCHSD2 FDFT1 GALNT9 GBP1 GBP2 GBP3 GBP4 GCSAM GIMAP8 GLMN GPC5 GPR135 GPR162 GPR17 GPR75 GRK5 GRM4 GSDMD GTPBP2 GZMM HBP1 HELZ2 HEPACAM HERC5 HERC6 HES4 HLA-B HLA-C HLA-DOA HLA-F HLA-G HMGCS1 HSD17B14 HSH2D HSPA1B HTR2B HYDIN ICA1 ICAM4 ID1 IFI16 IFI27 IFI35 IFI44 IFI44L IFI6 IFIH1 IFIT1 IFIT1B IFIT2 IFIT3 IFIT5 IFITM1 IFITM2 IFITM3 IFT74 IGFBP5 IL10RA IL17RD IL21R IL4I1 IL7R INSIG1 IPCEF1 IRF7 IRF9 ISG15 ISG20 ITPKA JAK3 JUN KCNJ10 KCNN4 KLHL24 KLHL41 KRT73 LAMP3 LAP3 LGALS3BP LGALS9 LGALS9B LGALS9C LGMN LIF LNP1 LRRC46 LSS LTA LY6E LY9 MAGIX MBLAC1 MFAP4 MGAT3 MLC1 MOV10 MSMO1 MT2A MX1 MX2 MYD88 MYLIP NAPA NATD1 NDUFAF8 NEGR1 NEK5 NEXN NFATC4 NGFR NHLH1 NICOL1 NKX2-1 NLRC5 NOL3 NPAS4 NPM2 NT5E NTRK3 NUB1 NUDT19 OAS1 OAS2 OAS3 OASL ODAD3 OGFR OLFM2 ORAI3 OSM OTOF OXLD1 PACSIN1 PAPLN PARP10 PARP12 PARP14 PARP8 PARP9 PAX6 PCDHB14 PCK2 PCOLCE PDE5A PEX5L PGGHG PHF11 PIK3IP1 PLCD1 PLEKHG3 PLPP6 PLSCR1 PLXNC1 PML PNPT1 PPM1K PRDM1 PRDM11 PRG4 PRKD2 PSD3 PSMB9 PTGER3 RAB26 RAB33A RASGRP3 RASSF4 RBM43 REC8 RGL4 RHBDL3 RHEBL1 RIGI RIMS4 RMI2 RNF213 RNF31 RSAD2 RTP4 RUNDC3A SAMD9 SAMD9L SAXO4 SCN3B SERPINB9 SHC4 SHFL SHISA5 SIDT1 SIX3 SLC16A6 SLC17A9 SLC18A2 SLC25A27 SLC29A2 SLC37A4 SLC44A5 SLC6A9 SLFN5 SNTB1 SOCS1 SP100 SP110 SPINK2 SPRY4 SPTB SPTLC3 SRCIN1 STAT1 STAT2 SYNM TAFA2 TAGAP TAP1 TAP2 TC2N TDRD7 TECTA TLR3 TLR9 TM6SF1 TMEM140 TMEM187 TMEM229B TNFSF10 TP53INP1 TPM2 TPPP TRAF1 TRANK1 TRIM14 TRIM2 TRIM21 TRIM22 TRIM25 TRIM34 TRIM38 TRIM5 TRIM56 TRIM69 TRPM4 TSLP TTC21A TTC39B TTLL9 TUBA8 TXLNB UBA7 UBE2L6 UBE2S UNC93B1 USP18 UTRN WTIP XAF1 ZBTB16 ZCCHC2 ZFHX3 ZFP2 ZMAT1 ZMAT3 ZNF117 ZNF347 ZNF425 ZNF583 ZNF606 ZNF676 ZNF728 ZNF771 ZNF98 ZNF99 ZNFX1
Column: 12977_2022_599_MOESM2_ESM.xlsx-Table_S1A_DE_genes-Table_S1A_Significant_DE_genes_identified_in_IFN-treated_Jurkat_and_or_JLat9_2_cells_see_Fig_S3B
Caption: Analysis of innate immune transcriptome in latent JLat9.**2**  Additional file 2: Table S1A. Significant DE genes identified in IFN-treated Jurkat and/or JLat cells (corresponds to Fig. 3B). S1B. Significantly enriched pathways with associated DE genes (corresponds to colored modules on heat map in Fig. 3B). S1C. Significant DDE genes differentially induced by IFN in Jlat9.2 vs Jurkat cells (corresponds to Fig. 3C)

Genes (95): AGTRAP ALDOC ANKRD30BL APOLD1 ATG16L2 ATP10A C11orf71 C1orf122 CEBPB CHI3L2 CMPK2 CPS1 DAPP1 DBP DDX60L EHD4 EMILIN2 EPHX2 ETV5 EVI2A FBLIM1 FRAT1 FZD8 GPC5 GPR17 HDAC11 HERC5 HERC6 HES4 ICA1 ICAM4 ID1 IFI27 IFI35 IFI44 IFIT1 IFIT2 IFIT5 IFITM1 IFITM3 IL21R KLHL41 LGMN LSMEM1 LTA LY9 MLC1 MPV17L MSX1 MT2A MX1 MX2 NEK5 NEXN NGFR NLGN3 NUDT14 OAS1 OAS3 OASL OTOF OXLD1 PARP14 PDE5A PLCD3 PLSCR1 PLXNB2 PNPT1 POU6F1 PTTG2 RASSF4 RHEBL1 RIGI RSAD2 SAMD9 SAMD9L SCN3B SDHAF4 SOCS1 STAT1 STON1 TC2N TENT5A TLR3 TMSB15A TNFSF10 TPGS1 TRANK1 TXLNB USP18 WWC1 ZCCHC2 ZNF107 ZNF117 ZNF579
Column: 12977_2022_599_MOESM2_ESM.xlsx-Table_S1C_DDE_genes-Table_S1C_Significant_DDE_genes_differentially_induced_by_IFN_in_JLat9_2_cells_relative_to_Jurkat_cells_See_Fig_3B

Paper: PMC9270781
